Paper: PMC7986283 (part 2 of 2)
Gene lists read by software from the paper's tables and supplementary files (Rummagene). Names were converted to human gene symbols, whatever the organism studied; row order is not kept.

Column: 13148_2021_1041_MOESM2_ESM.xlsx-Table_S4-Unnamed_14
Caption: Heart Study (FHS). Clinical characteristics of the study sample are summarized in Additional file **2**  Additional file 2. Supplemental Tables
Genes (572): CD247, PPFIA1, SREBF1, GABBR1, ACTA2, IFI44L, DUSP14, HLA-DQA1, PGGHG, VARS2, TIMM10, BEX1, CLN6, KLRD1, SCP2, PF4V1, CCR1, SNX19, MT1E, HIP1, CMTM1, SLFN12, CD93, MSRB2, ADAMTSL4, PPFIBP2, CAT, CHCHD2, EXOC3, BTNL8, ECH1, RABEP1, ABCA7, BST2, CCDC88B, MED16, ELAPOR2, PARP14, SUSD1, CHSY1, CXCL5, NUAK2, PDZD4, ZNF197, HLA-DPA1, PHACTR2, PSMB9, LAIR1, PRSS21, TRIOBP, ECHDC2, METTL22, PDE1B, ARHGEF10, SLAMF8, IFFO1, SIRAL2, CALHM6, TC2N, RPS6KA2, ESPN, EFHD2, TACSTD2, PYGB, SLC25A29, HLA-DRB1, IRF7, GPRC5C, DIP2C, CTSW, FAN1, ZKSCAN7, ERGIC1, GIMAP4, ZNF671, PPP2R5A, TSPYL5, IL18RAP, C3AR1, ORMDL3, GSTM2, SLC7A8, NCAPG2, GLB1L, FAM24B, NPPA, BMAL1, ATP1B1, RNF17, AKIRIN1, AMDHD1, RBIS, CRELD2, TEAD2, ABHD10, TMEM140, GSTM3, FDFT1, CLIC3, CD19, KLRC1, RUNX3, SIGLEC5, LEP, SERPINB9, CASP7, SMAP1, P2RX1, SH3PXD2A, PHGDH, GAPDH, ENOSF1, ITGB5, BSG, HLA-DRA, DDR1, ZNF80, PASK, CLEC12A, CBS, NCALD, NUP210L, TLR7, KIF16B, PDE9A, IL32, ZNF185, PSMB8, TNFRSF1A, SIGLEC7, ZNF211, WDR18, TCIRG1, ANPEP, ZSCAN18, LPAR5, TSPAN4, EPSTI1, NKG7, NOTCH4, RRP12, BCAT1, ITM2A, VPS53, TTLL3, ZNF544, MUC20, TRIM27, NSG1, ZNF429, RNASET2, RAPGEFL1, PLIN2, MCTP1, RNPEP, AFAP1, CERK, EIF4E3, HLA-A, GATD3, CHLSN, IRF6, HP, NAPRT, AHI1, PDZK1IP1, METTL27, ZNF683, SPTBN1, OLFM4, PTPRN2, ZNF300, ACKR3, KANK1, HEATR3, TPK1, NFKBIA, SLC25A37, CLEC11A, RPL39L, TMEM164, PAQR6, RAB38, NSUN4, FRAT1, SETD9, RBM6, CPVL, TMEM9, AFG2B, MGST2, GCOM1, GATM, NECTIN2, PPIE, PRMT2, XRRA1, ABCG1, HENMT1, MTUS1, NLRC5, TRIM4, MICB, USP53, HOXA5, LGALS12, SYNGR1, CDC14A, TM9SF1, NT5DC2, HM13, GZMB, PIK3IP1, VAMP5, MICA, CACNA2D4, IFITM1, GSTP1, AKR1C2, RSAD2, RAPGEF1, CD8B, TK2, UBE2I, ANXA1, TAP2, TNNI2, UBA7, SLC45A4, HAL, PLEC, MDGA1, IFIT5, TKTL1, VSTM1, EPB41L3, PFKP, LIM2, LDHC, FAM120B, TBKBP1, KCNN4, MYBPH, CSGALNACT1, CNDP2, CDA, AMACR, IREB2, SYCE1, ACAP1, MAP6D1, CCR3, DIP2A, CMPK2, SULT1A2, TBC1D9B, CPLX1, VWF, ZDHHC13, PDXK, RPH3AL, GNA12, CMTM8, PAM, INSIG1, HEATR6, GALC, OPN3, DHX58, EGLN2, SPG21, ZNF573, ALOX15, DDX43, IFIT3, ECHDC3, BLK, LDLR, SULT1A1, TESC, FCRL3, KLHDC4, CMBL, CPEB4, TM4SF19, GTSF1, RETREG1, PRF1, RBPMS2, SP140, NAAA, PCNT, PTPN7, AXIN1, CCS, TPD52, GPR180, MYOM2, FHIT, GCC2, KYNU, LGALS1, DDO, LPP, PLA2G4C, GIMAP5, HOXA4, ZNF333, HLA-DPB1, CLEC12B, YBEY, NCAPD2, ELL, ISG15, UNKL, ITM2C, TDRD9, TAP1, CPSF1, ABCC5, ANKRD55, KLRG1, MSR1, ERICH1, CDK5R1, TCP11L1, PER3, ZBTB16, GOLGA8B, HLA-F, CYP4V2, CD151, SMIM19, STAT1, CLEC4F, MSC, CTC1, CNN2, ALG13, NAXD, SLC39A11, NRG1, KCNJ15, PLOD1, AIF1, SLC22A15, DUSP22, ANKMY1, DCXR, RDH13, SYTL2, PNMA3, MSH3, TAGLN2, IGFBP3, CUZD1, EBPL, HDDC2, P2RX7, PLP2, LY96, ZFAND2A, ADARB2, FXYD5, HOXB2, YEATS4, MERTK, UPP1, C4BPA, OAS2, LPCAT1, REEP4, FADS2, STIMATE, TMC4, RBMS2, HTATIP2, ZNF215, MANEA, CD8A, GLMP, INPP5E, RAB34, ETV7, ANXA11, SRXN1, KLF11, SPAG1, IFIT1, CPA5, CD248, SLC22A5, ITIH4, TSPAN32, LCLAT1, FAAH, MTHFR, PI16, SERPINB6, MXRA7, NLRP2, TMTC4, ZYX, CARD19, ISG20, PHKB, KCNK17, CEP15, GPR137B, PARP12, GAA, SLC25A24, TTC38, IFT88, NBPF3, PRMT6, KIAA0040, IL2RB, PIEZO1, ASGR2, PCBP3, GNLY, FBN2, PXYLP1, HBZ, FBXO31, XPNPEP1, COL5A2, MX2, SSU72, CRIP2, TMTC1, CLCN4, SHTN1, SHMT1, SPATC1L, PLSCR1, CDC16, SLC67A2, C7orf25, GSDMB, CLEC4C, AIM2, AMT, ATP8B4, CCNL1, PRRC2A, ZNF154, FLYWCH1, PLEKHO2, BIN1, EIF2AK2, EPHA4, RTN1, KANSL1, FCGR3B, ERO1A, EXT2, DSC2, ZNF418, PWP1, DRD4, DRICH1, ZFP90, MX1, APOBEC3H, ZC2HC1A, GCNT2, DNAJC15, ZBED4, CDH2, SQLE, TAF1B, LAP3, IFITM3, TTC39B, KLRB1, SPATA20, CA2, RAVER2, COPS3, TMEM45B, TMEM45A, SDK2, PDPR, HLA-DOA, CHM, NMUR1, HEBP1, MAP10, LGALS3BP, CDKL1, MGMT, TMPRSS9, S100P, SLC25A26, CCDC127, DAPK2, BBS2, SYNJ2, ITGB1, GSTM4, WDR6, DPYSL4, SENP7, LAPTM4B, EPHA1, NPDC1, MGST3, COL18A1, H1-0, KRT72, KIF5C, ME3, PGM5, NTPCR, CHI3L2, NCR3, BTN3A2, ANKDD1A, VNN1, CFD, ZNF415, ABTB3, TAPBP, SLC22A16, CD300A, IGFBP4, ZNF502, ZNF274, LIPA, CYB5R3, HADHA, NEDD1, HLA-DOB, HEBP2, ZNF155, MPZL2, IQCN, GPX4, FBLN5, ZFP57, MVB12B, CD84, TIGIT, RCVRN, TAGLN, GNMT, CLDND2, DAAM2, HLA-C, ACAD9, MCCC1, PTTG1IP, DNAAF3, RERE, PEX6, LGALS2, UVSSA, AKTIP, SH2D1B, MRI1, TMEM51, GNAI3, DDX60, HLA-DMA, CD55, FHL3, BSCL2, CCR6, GRINA, TLE5

Column: 13148_2021_1041_MOESM2_ESM.xlsx-Table_S4-Unnamed_25
Caption: Heart Study (FHS). Clinical characteristics of the study sample are summarized in Additional file **2**  Additional file 2. Supplemental Tables
Genes (424): DUSP22, TRIM10, HLA-DRB1, FCGBP, DNAJB6, GATAD2A, IRF7, FHIT, CD151, PTGDR, VAMP5, COL18A1, MSC, NOD2, C4BPA, TSPAN32, PHGDH, TMTC1, BRWD1, NFKBIA, TIMM10, TMEM140, BTNL3, KLRC3, TTLL3, TKTL1, ANPEP, CPSF1, MX1, RHD, AIF1, LAIR2, NLRP2, INSIG1, TFG, SLAMF1, SHMT1, ZNF83, GAA, ADARB2, ZBTB16, ASGR2, SLC25A26, SIRAL2, SNX19, CMTM1, CXCL5, MED16, PEX6, NCAPG2, TCIRG1, RUFY1, PF4V1, BLVRA, FEZ2, WDR18, ABCC5, PLP2, LAIR1, CYB5R3, ITM2A, MICB, JUP, RNASET2, SYNGR1, ELAPOR1, TESC, VPREB3, NCAPD2, TM4SF19, ANKMY1, PSMB9, ANKDD1A, SULT1A1, WDR6, TSPAN4, HLA-DRA, FBN2, MRPL21, HLA-DMA, PI16, TAGLN2, PRF1, CD300A, TAGLN, CLEC4F, FHL3, DCXR, CD93, DENND2D, KIF5C, GZMB, TRIM4, VAMP8, PRMT2, KRT1, HIP1, NLRC5, BTNL8, LILRA3, CFD, SPATA20, PI3, CD248, FBLN5, GRAMD1A, CDC16, HLA-C, EGLN2, CD79B, WARS1, ACAD9, CISD1, PARP14, ARK2C, AGA, PPFIBP2, CLEC12A, ELL, TREM1, DSE, PPM1F, VPS28, CEP104, UBE3C, POLR2J, HBZ, GRINA, ATP8B4, ATP5IF1, TNFRSF25, IFITM3, TRIM27, EPSTI1, MDC1, CD84, GNA12, CYP4V2, KCNK17, GPX7, HLA-DPA1, ANXA5, IQCN, GNLY, PRMT6, RBM6, FUCA1, CLEC4C, ZNF429, ACSL5, TACSTD2, ITGAX, SLC45A4, CCT8, CDK5R1, TDRD9, CAT, SCAND1, CDA, TK2, BAZ2B, ABCA7, ZNF502, CLEC11A, PCNT, LZTR1, TRIOBP, SLC22A5, CDC14A, YIF1B, EXOC3, ZFP90, MLKL, BSCL2, ETV7, NSG1, ANXA11, TMEM51, MGMT, MSRB2, ZMAT2, SERPINE2, SPOCK2, DPYSL4, CAPN1, NCALD, SPON2, VPS53, CPVL, LGALS1, PPIE, UBE2I, FAM3B, CCS, BBS2, CD19, FAM120B, FAM24B, CD5, ARHGEF10, JAML, GOLGA8B, MPZL2, CTSW, SCAP, LAP3, CRIP2, TPK1, WDR55, PHF11, FLOT1, FDFT1, FXYD5, EBPL, CLN6, NECTIN2, HSPA6, C3AR1, NAGK, FCRL3, CLDND1, MS4A6A, RCVRN, H1-0, CHCHD2, PRDX5, SRXN1, CBS, CD8A, NPPA, TREML4, UNKL, MGAT1, SLC22A16, STT3A, LPIN2, TIMP2, TUBB2A, VNN1, LPAR5, ADARB1, HEBP1, GRHPR, TBCD, GSTT1, HLA-DPB1, CRELD2, CCNL1, ITIH4, GSTM1, TRABD, RDH13, RNPEP, SLC25A29, CNN2, ZYG11B, GIMAP5, ECHDC2, UVSSA, FADS2, PFKP, ORMDL3, GAPDH, NSUN4, P2RX7, COLGALT2, NUP85, ARHGEF18, CD8B, AFAP1, GSTM2, LGALS2, CX3CR1, TAP2, GCC2, TLE5, CLIC3, LGALS3BP, METTL27, KLRG1, HDDC2, LPCAT2, BEX1, FAAH, S100P, GZMK, CXCR5, AFG2B, NCR3, PPT1, UBA7, GSTM3, NAPRT, IL32, ZNF544, SERPINA1, GTSF1, PAQR6, KYNU, SSU72, CHI3L2, TNFSF14, MVB12B, IFIT1, PAPSS1, ABTB3, ZNF586, MT1E, INPP5E, HLA-A, SHTN1, CCR3, CHPT1, HOXB2, PGGHG, GPX4, SH2D1B, LIPA, AKTIP, SLC67A2, P2RX1, RABEP1, MDGA1, MYOM2, MGST3, OLFM4, RTN1, PCID2, KLRD1, CMBL, KANSL1, EIF4E3, RERE, HLA-DRB5, RRP12, ITGB1, AOAH, PYGB, ZYX, CCR6, IFNGR2, BIN1, PDXK, HP, CD247, GNAI3, RFWD3, DHX58, PDZD4, CPA5, VARS2, SERPINB6, KLRB1, NT5C3B, PRSS21, PROK2, TMPRSS9, LDHC, NBN, PHACTR4, ECHDC3, ENTPD1, ISG20, ENOSF1, HLA-F, PNKD, SCP2, LYZ, GSTM4, TFIP11, HLA-DMB, SH3PXD2A, B3GALT4, SULF2, CA2, NDUFS5, VSTM1, BMAL1, RPL36AL, DNAJC15, ACTA2, FAN1, BICD2, PTPN7, RBPMS2, ABHD10, TAPBP, XPNPEP1, HEBP2, CMTM8, CPEB4, PLA2G4C, VAMP1, PASK, LDHA, RAB34, PLOD1, CD160, SULT1A2, MTHFR, GIMAP4, CST7, HLA-DOB, CD55, SYTL2, DDX43, SYNJ2, PDZK1IP1, TFPT, DIP2A, PNMA3, GLB1L, HTATIP2, UPP1, ZNF185, FCGR3B, TMEM9, NDUFS8, IL18RAP, BTN3A2, ZFAND2A, RPL14, ZDHHC18, ZNF683

Column: 13148_2021_1041_MOESM2_ESM.xlsx-Table_S4-Unnamed_36
Caption: Heart Study (FHS). Clinical characteristics of the study sample are summarized in Additional file **2**  Additional file 2. Supplemental Tables
Genes (189): LPCAT2, POLR2J, CRELD2, COL18A1, VAMP1, CFD, SCP2, COG5, MT1E, PSMB9, CNN2, CPEB4, CEP104, CD151, SERPINB6, BTN3A2, LYZ, SPATA20, DCXR, ZNF429, CDC16, GPX7, GPX4, GAA, MGST3, GZMB, PAPSS1, PLEKHO2, DUSP14, HLA-DPB1, MYOM2, KRT72, HLA-C, ENOSF1, PLP2, VAMP8, SULT1A2, ACTA2, GSTM2, CDK5R1, TACSTD2, RAPGEFL1, NSUN4, IQCN, ECHDC2, IL18RAP, RDH13, SHMT1, RHD, PRMT2, NSG1, GSTT1, S100P, KRT1, AFG2B, BSCL2, CDA, PYGB, CD8B, PAQR6, CDC14A, GRINA, QSOX1, SLC22A16, RSU1, GLB1L, UBE2I, PPIE, CST7, ELL, SPAG1, CMTM8, HLA-DRB5, GTSF1, PDXK, RNASET2, CHCHD2, TIMM10, SH3YL1, OLFM4, DNAJB6, PEX6, PTPRN2, PRF1, CRIP2, GNAI3, HBZ, PHGDH, HOXB2, AFAP1, SYNJ2, HEBP1, AGA, PHACTR4, CACNA2D4, SSU72, MRPL21, FDFT1, ANPEP, SULT1A1, NLRP2, CBS, RRP12, EGLN2, LGALS1, BLVRA, CLEC11A, SLC25A29, WARS1, TM6SF1, CTSW, BBS2, TMEM9, DSE, SH2D1B, METTL27, SNX19, HSPA1L, LILRA3, GNLY, GRHPR, APOBEC3A, LGALS3BP, CLEC4C, WDR18, EPSTI1, LIPA, TAGLN, NPPA, HLA-F, NCR3, ZBTB16, SHTN1, INPP5E, PASK, IL32, EXOC3, CD247, CD8A, CCR3, B3GALT4, CPA5, ZFAND2A, DUSP22, GSTM1, TMPRSS9, VSTM1, MICB, ANKDD1A, TAP2, FCGR3A, CD19, NAPRT, ITIH4, DSC1, MED16, IMMT, ABCC5, BTNL3, SRXN1, TLR7, MX1, CD79B, STAT1, RAB34, MVB12B, HTATIP2, UVSSA, LGALS2, GSTM3, UBA7, DNAJC15, TIAM2, RBM6, GSTM4, C3AR1, RPL14, TMEM140, BCAT1, SH3PXD2A, VARS2, TKTL1, CALHM6, ORMDL3, STT3A, PRSS21, CHSY1, MGMT, ATP2A1

Column: 13148_2021_1041_MOESM2_ESM.xlsx-Table_S5-Unnamed_10
Caption: Heart Study (FHS). Clinical characteristics of the study sample are summarized in Additional file **2**  Additional file 2. Supplemental Tables
Genes (1630): TMEM14C, TTC12, EPSTI1, SPATA20, PAM, CLEC4C, IQCB1, DPPA4, RBM46, IVD, DNAJB6, LPCAT1, GTSF1, SLC11A1, TMEM9, AXIN2, RAB20, KLHL11, ZNF589, PARP12, ZNF641, BTN3A2, CCR7, CNN2, YIF1B, TM2D3, AFG2B, ABCA6, SPNS1, TCTN2, ARPC5, CCDC125, MVB12B, CTSB, MERTK, VPS13A, SYNM, RARS1, ZNF385D, SHOC1, GSDMB, RETN, ECHDC3, SLC44A5, VSTM1, SFMBT1, PRDM2, SMAD5, NAP1L5, SLAMF1, PHEX, SLC4A1, QDPR, FCHO1, L3HYPDH, EIF2B2, TRIO, ATL2, NDN, SQLE, CHI3L2, RRP12, HIP1, RTKN2, CLCN4, CCS, HEATR3, CYP4F12, ACER3, HLA-DPB1, SAMD12, SRPK1, DNTTIP1, SRA1, TMC4, KRT1, ABHD12, NSUN4, AKAP10, TXNDC12, LRIG1, STT3A, ESYT2, DOCK10, AKR1E2, RBPMS2, TYW2, AP3B1, CX3CR1, NDUFS5, BSG, PECR, PXK, RNF182, MOCS2, EFHB, FLT1, STRADA, SLC15A4, ATXN3, ATXN7L3B, ZNF664, ADARB1, HOXB2, LBH, SH3PXD2B, CD300LD, OLIG1, CLOCK, NFXL1, TLR4, EPB41L3, NAPRT, PTPN12, SIDT2, CEP192, LRRC47, CD5, HERPUD1, S100A12, WDR1, MCCC1, ZNF614, KLHL3, ADAM17, PSMD5, AKAP11, THUMPD1, TRAPPC9, ZNF132, FANCD2, ARFIP1, GPD2, MTERF2, ANXA2R, CFL1, CD200R1, TMOD2, CAPG, KCNJ1, PSEN1, NMUR1, TMEM164, PRKG1, GALNT7, PSMD13, CDC16, ABCA2, HLCS, FGFR1, SIRAL2, LACTB, APOD, IDO1, S100Z, IL1R2, SOAT1, GOLPH3L, ABCC4, LRRC4, DGKA, VAV2, CD2AP, VWA5A, VAMP5, NAA60, AIM2, CCR1, ZNF532, GIMAP2, CCDC82, RASGRF2, B4GALT4, PRXL2A, DOP1A, GPHN, NLRP3, CD3G, RORC, KRT23, BMF, COL5A2, TNNC2, ROR1, DIXDC1, SERPINB6, FBXW8, PTP4A2, DNAAF11, LIMA1, DAP, KIAA0513, MYO1D, BMAL1, OGDH, CDK7, B3GALT2, ARRB2, SCP2, TADA3, MRPL54, ATP1B1, ZNF83, ADAM32, ACOX1, NARS2, NHERF1, PIK3R3, APMAP, TRAF5, PIGV, ATP9B, SLC60A2, LCLAT1, CTSW, ING5, ATP8B2, USP53, DDX60, AASS, DPYSL4, CTLA4, MYO7B, CA6, APBA2, PI16, GAS7, TTC39B, NLN, PLCL1, HERC6, RGL1, WBP2NL, TMT1A, DBF4B, PLD2, CHN1, NSL1, ENOSF1, XKR3, EPCIP, ZDHHC18, SLC22A16, LPAR1, MAML2, IL23R, PWP1, DNAJC18, NPDC1, RALB, BFSP1, POLR1E, CNRIP1, TIMM10, ST3GAL5, LRRFIP2, ADGRG5, HDGFL3, CAPN2, MSRB2, C1QTNF7, CLHC1, MAN1A1, WDR75, CXXC5, PDP1, ABCG1, EIF2AK2, MTHFR, ETV7, MPPED2, ZNF514, CCR4, TSPAN33, FPR2, UPK1B, RAB11FIP4, OR6J1, TCF7, RSRC1, TLE1, MED31, TTLL4, ANPEP, CFAP161, SLAIN1, IFIT5, ENTPD1, LPAR5, TLR1, FRA10AC1, CUL2, FUT7, C9orf72, SRR, ARFGAP2, ZFAND2A, BTN2A2, GLIS3, PDK4, CCT6A, DCTN5, NCALD, WSB2, JMY, KANSL2, GCH1, FAM117B, EIF2AK3, MKRN3, PDHX, MED21, GCNT4, LY6E, TRAF3IP3, PPFIBP2, GRAMD1B, CEACAM21, VPREB3, CD1C, PDCD1LG2, MSH2, KDM3A, S100B, KIF16B, EVI2A, TSHZ2, NSMCE4A, TSBP1, IL18RAP, DZIP3, TPM1, THUMPD3, ITGAL, PLEKHA5, CCDC88A, ZC2HC1A, GRIK1, PAPSS1, GATA3, LGALS2, SIRT5, RAD51C, PTPRK, NCAM1, DHX32, BLNK, SLC8B1, KCNMA1, CRLF3, CXCL5, ITGAD, SLC44A4, NMRAL1, CENPK, NECAP2, GLI1, VNN2, LGALS1, TANK, SLCO3A1, ADCK1, SLC15A2, NRP1, TIGIT, ANXA4, TMEM9B, LCN8, PIK3C3, PTGDR, PLAAT3, OAS1, EEF1AKMT2, WARS1, GTPBP10, LST1, ITPR1, TCF7L2, CEP104, ANKRD55, RPL28, ITGA2, JAK2, LILRA6, RPP14, TAP1, SHMT1, ATG7, HSPA1L, ARHGEF10, ZNF461, TXNL4A, MICU3, TRMO, IRF8, STAMBPL1, PRPF18, C4BPA, MYRFL, TCF19, ANKRD28, CD72, LRRFIP1, MEAF6, PIGG, HLA-DMB, TNFRSF10C, TAS2R41, MAPK3, GNRHR, ZFP90, PRUNE2, HLA-DRA, SAMD3, CNR1, USP3, IL7R, TNFSF10, POFUT3, LAMC1, SLAMF6, TNFSF8, MRPL21, CYCS, ALDH2, RNF24, CD28, ELP3, SNAP29, GRINA, WDR6, EPB41L2, CD79A, PPP4R4, CMKLR1, RPS6KA2, PLSCR1, FAAH2, DHRS12, FCGBP, PNKD, HYAL4, CD79B, CPD, ZNF501, EPS15, TOB1, AP3M2, STRBP, NEDD4, TNFRSF13B, LDLRAP1, VNN1, TREM1, PLEKHA1, ECHDC1, FHL3, USP36, FOXP1, MVP, ABCA7, CCDC169, CDC7, SNX11, ABI3, GSTP1, ERI1, CLSTN3, AGO2, ATP23, XPNPEP1, MED6, BLTP3A, IGFBP3, PPP2R2B, TMPRSS11D, GIMAP1, KLKB1, JMJD6, MAP2K5, RUBCNL, LRRC8B, WDR27, SEC13, SREBF1, ARHGAP24, PCNX1, FARP2, TGFBR3, EBP, SIPA1L2, SLC4A4, HEBP2, NMRK1, CLNK, MPPE1, CCDC47, U2AF1L4, CACHD1, TIMD4, ZNF281, CWF19L1, KLRG1, AAMDC, BAZ2B, ZNF124, ACAD9, FUCA1, TOX, HIBADH, TRIM22, SLC12A1, ARGLU1, RAPGEFL1, NAAA, RIC3, KBTBD2, QNG1, ELP2, ASGR2, MDC1, CEP19, AIMP2, CTSC, TES, SCD5, P2RX7, DYNC2I1, LPAR6, MYO6, CCNL1, GALNS, B3GALNT2, MDM4, ANKEF1, DCAF10, EYA3, ERAP2, METTL22, SYK, CCDC126, CYP27A1, BEND7, RAB38, IL1R1, TPRG1L, IFT56, TLR7, TRAK1, SLC44A2, LTBR, SMG5, TRIM35, CD14, IQGAP2, GALNT6, NVL, PTK2B, AMDHD1, LYSMD3, FHIT, CPEB4, IFT88, UTY, PFKP, TMEM176A, RNF166, GAL3ST4, CASP7, DUS2, NIPSNAP3B, ZNF600, GPR160, OSBPL6, SGCB, GIMAP4, POFUT2, OAS2, DENND6A, SLC4A8, MAP7D1, IKBIP, ABCB4, LYVE1, IL32, C2CD5, HHEX, TNFSF14, BICD2, LGALS3BP, RIPOR1, ANGPTL2, CAMTA1, OLFM4, CARD11, TGFBR1, FST, RASGRF1, WHRN, FCRL5, ADAM12, EZR, PHACTR2, SKAP2, CD160, SEC31B, SENP7, B3GALT6, IFI30, TIGD7, TBKBP1, ABRAXAS1, GLIPR1L2, RMDN1, DNAAF2, CPSF2, MCHR1, GBP4, DCAF4, NDUFA12, CLEC9A, H2BC21, IL7, PDE3B, TRIM26, LAPTM5, ZNF738, PPL, NOG, TBC1D4, CENPP, CTC1, MLEC, FEM1C, NBN, PLA2G4C, ENDOU, THEMIS2, APIP, OFD1, P2RX1, ENTPD6, PZP, SEMA5A, LDLR, SEC14L3, TPK1, CLEC12B, MTUS1, MGAT1, CYBRD1, RNASET2, HLA-DOB, SYTL2, SLC9A2, CHSY1, COL19A1, CDKL1, DIP2A, KLRD1, IFITM1, NNT, CALHM2, MINPP1, ZNF208, RAB3IP, ULK4, PDK1, SPICE1, DNMT3A, LRRC34, KCNAB2, PDGFD, TRDMT1, GDAP1, LIPT1, JAGN1, GLRX3, PLOD1, NECTIN2, FCGR3B, ABCD3, ARL14EP, GPX7, GNLY, NOSIP, ENPP2, EIF4E3, SELL, PRKD2, CD22, ASCL2, ELAPOR2, EOMES, TTC38, SH3RF1, CCDC124, MEI1, CDH1, KIAA1191, ITM2A, MCM6, RNF14, RNF17, F2R, PTPN22, MED16, PGM5, ZDHHC4, LGALS12, ALG13, PITRM1, PAFAH1B2, LRPAP1, PADI2, TPD52, TARBP1, FCER2, C1GALT1, DUSP16, RPL39L, LIAT1, HMHB1, PTGR3, ACAD8, BLVRA, LSS, CLEC4A, GET1, TSPYL5, TDRD9, SLAMF7, ATAD5, TAF1B, C20orf96, SNX16, TMTC4, MTMR2, CD19, RFWD3, SLF1, APOBEC3H, PYHIN1, CMBL, MICB, RPL8, PRKG2, FCRL2, MYO15B, AOAH, CBS, SLC37A3, ABTB3, ARHGAP5, BCAT1, PCYOX1L, CLN8, SETMAR, HNRNPLL, AK5, NDST1, TMEM91, PRKCA, SUSD1, TAL1, PDZD4, RSU1, MRPL28, SYT11, ILKAP, DAPK1, ZFP1, NTPCR, LARS1, PPP2R5A, B4GALNT3, IL33R, PPFIBP1, TBX21, ENTPD3, SCAP, FCER1G, KIF1B, IFIT3, ARHGAP15, COLGALT2, LRP6, NCAPG2, ARMC1, PIEZO1, RDH13, SERPINB9, CUBN, NADK2, PLXDC2, CDH2, ICA1L, PWP2, CASS4, EPHA1, ANKDD1A, PLD1, OSCAR, PLPP5, ADD3, FCGR2B, P2RY14, RETREG1, PSMG1, IFITM2, TUBB4A, TMEM45B, DHRS9, PCSK7, COG4, OASL, PLEC, SIRT1, PTGR2, KPNA5, CD27, NIPAL2, NUP43, PDCD6IP, KIF13A, MB21D2, CDKN1C, PRDM5, LYZ, CFD, THBD, MTSS1, CAPN1, SNX18, PAG1, IRF1, SLC5A4, SERPINA1, CPQ, EPHX2, COPS3, MAP3K5, LEP, SH2D1B, ABCC5, TUBGCP5, EML3, HBS1L, AFAP1, ABHD10, OAS3, ZFP82, LY96, RHOH, CDK14, MYOT, KCNE3, RNF6, ZNF135, CCL5, CCDC127, CD180, MAP3K7CL, PSPC1, LOXHD1, CARMIL1, LYG2, STAB1, FZD5, RERE, IGF1R, CEP63, BACH2, MTIF2, C11orf21, LY86, VPS26A, UROS, POLI, GLYATL2, UBQLN4, PVALB, FLVCR1, IL6R, IFIT2, CPVL, C9orf78, PIGW, POLR3K, CLEC4F, ZNF84, PILRB, IFI16, AUTS2, TFRC, DHRS3, MFN1, NT5C2, ADGRB3, SLC4A10, TRABD, RALGPS1, PRMT6, PISD, CATSPERT, KCTD10, FHIP2A, GALNT1, IL4R, SLC25A24, C12orf75, ELMO1, TADA2A, ZNF415, KDM5A, LYPLAL1, CTSK, PRF1, VPS29, METTL18, PRMT2, GPR22, SETD9, ADAM19, PARP8, CFAP251, RASSF2, STOM, CORO1C, MGMT, LILRB2, FADS2, NOD2, B3GNT2, HLA-F, REEP4, ADK, ACSL5, MYOM1, PTH2R, IQCN, PHGDH, EXOSC3, MSR1, ITM2C, KLRB1, HOXA1, CCNY, PPDPF, NKX3-1, LPIN2, SFRP2, BLK, MPZL2, CLIC3, ADGRG1, GPX4, JAKMIP1, TCF4, ZNF718, TRIM27, ANXA11, SH3YL1, FRAT1, TAS2R14, TRPC1, TMEM106B, DEF6, IFI44, VLDLR, PIGN, PARP14, ZNF185, HP, RPS6KA5, ADAMTS1, ADAMTS6, HLA-DPA1, YEATS4, TRAT1, LILRA2, GZMA, ZNF138, RBIS, TXK, LGSN, ARHGAP25, APC, ZNF577, JUP, GOLM1, SATB1, IRF7, CD48, SLC5A11, ZNF154, DRC8, PLN, RETSAT, MCOLN2, MRPL10, PASK, TLR3, LRRN3, PDZK1IP1, FAM114A2, SDF4, KCNE1, RANBP17, ADPRM, ERN1, MYOM2, DDIAS, DSC2, IL18R1, CD4, ANXA1, ORAI2, AXIN1, STK10, MRPL43, BMPR2, TFDP2, TJP2, ITPR2, SIRPB2, EBF1, NT5DC3, PJA2, SEMA3C, EFHD2, CD151, MGAT4B, RIGI, SMIM8, PRKCB, IFT57, ZNF607, SEC61A2, TP53I3, STIM1, NAA16, ASPH, PDE4A, LDHC, CACNA2D2, LTBP3, ENO1, NME8, NUSAP1, ACTR5, SNAPC1, ANKRD34B, LRGUK, SPOCK2, ROGDI, FCRL1, FCRLA, CCT2, RUFY1, SPTLC2, STK3, SPAG1, SCAPER, SYNGR1, GRAMD1A, PLSCR2, PHKB, DTX3L, COQ8A, PEX6, ACAP1, CDCA7L, SERPINB10, PLXDC1, WWP2, ST6GALNAC3, CLDND1, PARP1, GZMK, STX2, SLC67A2, FN3KRP, P2RY10, SLC5A6, CCR6, CCDC141, LAIR2, PPP2R1B, NAGK, CSGALNACT1, EPHB4, ANXA5, MAK, SNX32, DYNC1LI1, ADAR, ARK2C, LSG1, DCXR, MX1, UGDH, HCK, ISG15, ADGRG7, UBE3B, ISOC1, APOA2, CDK2AP1, POC1B, INPP5B, BMP6, NCSTN, TTC13, C4BPB, TRERF1, RIN1, KCNJ15, KLRF1, NAA25, PFN2, OMD, CD247, CACNA2D3, ORMDL3, PRDM1, ZNF880, FOLR3, PDXK, IKZF2, DSP, RTN1, CDK6, AP2B1, STYXL1, C1orf174, IFI44L, ITGB1, FRAT2, CIITA, VAMP8, CLEC2A, LRRC7, CYBA, PKP4, SLC19A2, CD226, TAS2R20, NUAK2, NSD3, ACSM1, CLDND2, NUDT1, HDDC2, ADSS2, TMEM252, ENC1, TSPAN3, KALRN, ATP6V0D1, MORN3, GRB2, RPA1, ERICH1, SCN9A, BKGD, DDHD2, S100A9, MED19, FAM76B, LRRIQ3, RFTN1, CACNA1E, IL12RB1, KRT72, SGMS1, LAIR1, IKZF3, SLC26A5, PPIL4, APBB1, HECTD2, GSTM3, FAM120B, RCVRN, HNMT, PARP9, NTAN1, BACE2, FADD, RWDD2B, VPS53, CHMP7, CPT1A, KANK1, CD1E, NAA38, NCOR1, SPTBN1, RPN1, RAPGEF2, ADORA2B, MAP3K9, LRATD2, ADAM23, CXCR5, NEO1, SIGLEC10, HENMT1, DSE, GGTA1, DCBLD2, FAM50A, LPCAT4, GUSB, CCDC15, DDIT4, TSPAN2, CHRNA5, PYROXD2, CRIP2, PIK3IP1, MSH6, KIF5C, TK2, RABEPK, AMT, EPHA4, CRIM1, PDE9A, GTF2A2, ZFP30, CLK4, GCNT2, THNSL2, MAPKAPK3, LARP4B, TPST1, ECM2, ZNF502, WFDC3, SLC7A8, DLG5, CD8B, ZYX, MAPK8, DCHS1, TKTL1, HEMK1, HOXA2, LY6G5C, SPATA22, TNFRSF1A, PAQR6, TMEM171, PDC, SEC22C, GGCX, RPAP3, ERAP1, PGGT1B, CD244, RAVER2, SPP1, VIPR1, GRHPR, MARS2, SUPT20H, MINDY2, BIN1, EFCAB5, CA8, HUS1, CPNE8, CAT, STAM, NAA10, CLTB, GEN1, ZNF234, SUCO, SMIM19, GPR15, CFL2, NFATC2, PPIP5K2, GSTT1, MAML3, NEBL, GPRC5D, TMEM245, CD6, RORA, ZNF597, INSIG1, CHN2, ABRACL, GPR171, POMT1, HTATIP2, ADAM20, TAS2R50, CDC14A, TIMM13, SCRN1, SMCO4, KY, CD8A, ZNF793, PIK3C2A, ATP10D, FANK1, ABLIM1, ABTB2, GP6, SOCS2, TMBIM1, GIT1, UQCRC1, VKORC1L1, FN3K, GOLGA3, TEAD2, GAA, NCR3, TUBB, CLEC12A, SH3PXD2A, TACC3, CHAF1A, IFRD1, PI3, SLFN5, SVBP, GPR183, ZFAT, PLD6, PTTG1IP, DSC1, FAS, PRKD3, LAPTM4B, CCL28, YTHDC2, SESN1, KATNA1, CYP4V2, NKG7, HEXIM1, PROK2, APBB2, MAB21L3, ARHGEF35, NEB, IL6ST, ALMS1, WDR41, ADGRG6, WSB1, PANX1, RNF213, ASPN, SLC22A15, TTF2, OGN, PRDX6, AFDN, TMEM209, MLXIP, INPP4B, UBA7, C3AR1, ITGB7, PRORP, NLRC5, NRN1, POP5, FGR, CABP5, PPARGC1A, ZZEF1, PDPR, ZFAND4, IFIT1, CLEC4D, PSMA4, CRCP, PGAP6, L3MBTL4, ARHGAP19, TSGA10, CCDC146, PATJ, ADGRG3, RNASE6, FBN2, CREG1, NUP107, MAL, SNX19, NUP210L, BHLHE40, CIPC, TNNT1, OSBPL1A, FCRL6, GNG7, MARK3, NUDT12, LPCAT2, SCGB3A2, UGGT2, SLC9B2, CCSAP, REPS1, MRE11, DNAH7, TNFRSF10B, TMEM80, SMC1B, RUVBL2, ELAPOR1, RCBTB1, AGA, KANSL1, TMEM258, HELLS, CYP1B1, TEX9, UBR1, FLNB, TM2D2, LCMT2, CRTAM, RNF185, GGPS1, SRXN1, MMUT, TUFM, CRIPT, EPHB1, PTPN7, VRK3, CHI3L1, PLCG2, CMPK2, CST7, ZNF92, MPZL3, GLT1D1, DR1, PSMB8, PRPF6, MAX, CANT1, RCAN3, SH3BP1, MSC, ACKR3, RNF145, PLEKHH2, BTLA, TAF7, FAM3B, UMPS, GBP5, LILRA4, PSD4, RUNX1T1, ITLN1, KYNU, OSBPL10, ATP5IF1, ZNF593, OR1N2, UCP2, RBBP8, PEBP1, TCEA3, MANEA, MBTPS1, NRDC, SGIP1, U2AF1, MRI1, SEC23B, CACNA2D4, PAX5, ABHD11, STARD10, GRIK4, HLTF, ERGIC1, SLC25A13, WDR36, IL2RB, XRRA1, TLR10, UBE2I, PDZD8, PPIL3, SATB2, GFOD1, ATP10A, TESPA1, CREB3L2, KLHL5, TTC39C, AHI1, AIF1, NEDD1, TMEM272, F2RL1, CEP128, BMP8A, EBLN2, SRGN, PTP4A3, SAXO6, PCGF3, PTPRJ, GABBR1, RGS9, IFI27, TCP11L1, DCUN1D2, RPA2, NRG1, CTSH, TMEM204, CARD19, EEIG1, ANK3, TFB1M, HOOK1, SHTN1, CD300A, IMPA2, ZNF266, TYMS, PANK2, CRELD2, TMEM87B, SYNE2, LMBR1L, VSIG10, C2, CD200, BIN2, SFXN4, SLC25A1, TBC1D1, ZNF107, RAPGEF1, NSFL1C, DDX43, SERTAD3, PXYLP1, CRISP2, CD84, CD55, NOC3L, POLR1B, NECAP1, CCSER2, MLC1, SLC1A5, DNAJB5, ZCCHC7, PRSS23, FCRL3, CD93, NDUFAF1, TAP2, DMXL2, ARNT, SHKBP1, PLB1, SRP72, ZNF215, CLTCL1, TKT, COLQ, NOL9, FLCN, CPED1, GLIPR1, PMS1, RBP5, FLYWCH1, MAP2K6, MYC, FAM110A, SERINC5, WDR91, MPHOSPH6, LMAN1, PDE1B, GMDS, NRBP1, HSPBAP1, TRPM6, TOR1B, LILRA5, CD2, CNOT9, CISD1, RIPK4, ZNF471, PRDM8, TOM1L2, SENP6, TMTC1, MS4A1, PPP5C, PRDX5, IGFBP4, RNF168, CYB5R2, CDA, FAAH, PADI4, ZNF683, TSPAN13, HERC5, ALDH8A1, CTNNAL1, ACACB, DTD1, ZNHIT3

Column: 13148_2021_1041_MOESM2_ESM.xlsx-Table_S6-Unnamed_10
Caption: Heart Study (FHS). Clinical characteristics of the study sample are summarized in Additional file **2**  Additional file 2. Supplemental Tables
Genes (740): TNF, GABBR1, SLC44A2, BLK, SLC25A24, EML3, TNFRSF1A, SPAG1, SLC7A8, RMP64, LPCAT1, EIF2AK2, ZBTB16, SLC22A16, OSBPL10, RAPGEF1, CAT, NMRAL1, ME3, SH2D1B, ANXA1, RIN1, PCNX4, AIM2, DHX58, IQGAP2, BTN3A2, CD79B, RBPMS2, NT5M, DNAAF11, TPK1, ANKMY1, WARS1, ALG13, MAPK9, PLEKHO2, TNNC2, ZNF185, SIRT1, PANK2, ERICH1, SNX16, CD27, ECHDC2, PPFIA1, TKTL1, PEX6, DHCR24, PI3, CD79A, LST1, CD160, FCGR2B, KCNJ15, KIF5C, ARRB2, IL32, FAM76B, INSIG1, ZG16B, JUP, IL1R2, CD3D, SERTAD3, MAP10, LGALS2, RETN, TRIM27, PADI4, MAPK3, ITGB1, TMEM80, PRKAB2, LDLRAP1, TKT, CDKL1, SACM1L, HEBP2, TUFM, KCNAB2, FCER2, CNN2, HTATIP2, ALDH8A1, HERPUD1, CD84, IFIT5, WHRN, OLIG1, ACAD9, ZYX, HP, SKAP2, TAPBPL, MVB12B, TMC4, NMUR1, IFITM1, LTA4H, PFKP, TAPBP, NUP210L, BAIAP3, TBC1D2B, P2RY10, NOG, SMAD5, ASGR2, CCNL1, ZFP30, PSD4, RAD51C, ITPR1, TAF1B, CCL5, TDRD9, SHMT1, CCR7, CCS, PGAP6, GFPT1, UBASH3B, ZNF281, CX3CR1, SKIC2, OAS1, CD22, PTPN7, TSPYL5, CLNK, CPEB4, TMEM176A, DHRS9, PCMT1, PDPR, INPP5B, VPS28, FAM216A, NAAA, GRINA, ZNF329, PAM, ACTR5, HSPBAP1, NAA10, NME4, CNPPD1, CTC1, GAA, DCTN5, NRP1, IL7R, APMAP, TFPT, PTK2B, BMAL1, ETV7, BSG, VNN1, KRT23, CD55, GATD3, CYP4V2, CD2, LBH, PXYLP1, FBXW2, TCP11L1, TRIM10, LGALS12, AGA, SCD5, BTBD6, ATP1B1, UBA7, ZNF641, TPST1, CARD19, ANKDD1A, SERPINB6, CIPC, LY86, GALC, ABCA6, TRAF5, TEAD2, PPFIBP2, MSC, SIRAL2, ABLIM1, PITRM1, DIXDC1, CWF19L1, TECPR1, SSH3, IL23R, LGALS1, TTC38, SRPK1, STX2, LCLAT1, PRUNE2, EOMES, ATP8B4, MAP3K7CL, SEC31B, C12orf75, FPR2, KRT72, ITPR3, SIDT2, CTSW, SERPINB9, PWP1, HAL, IL6ST, NTPCR, PRXL2A, CDC16, ZC2HC1A, SLAMF1, CYBRD1, PYGB, CCR1, SIPA1L2, SLAMF7, NEBL, LILRA6, FHL3, PLEC, SEMA4A, SQLE, IL33R, HLCS, BTN2A2, LGALS3BP, CHSY1, LRRN3, ITGAD, ARHGAP24, ARFIP1, LAIR1, TNPO3, PRMT2, NCSTN, CD3G, PSMA4, METTL17, CAPN1, PDE9A, SCAP, DIP2A, BABAM1, HLA-DOB, HOXB2, ZFP82, TRABD, STARD10, GET1, H1-0, CD200, TREM1, ATF6, CDA, ELAPOR2, BIN1, IFIT1, AFAP1, AFG2B, RORC, MCM6, MTUS1, TACSTD2, NAXD, DHRS12, RPS6KA2, LIPT1, RAB20, CMPK2, FMOD, CD5, CLEC4F, LY6G5C, CTSB, FOLR3, PYHIN1, PDXK, CLEC1A, MORN3, EXT2, CEP63, ORMDL3, PRF1, SMG5, IRF6, RUFY1, PIGV, HAGH, GRHPR, NPRL3, PHKB, PDZK1IP1, CCDC127, FCRLB, FLCN, ACACB, RBM6, IGFBP3, RAPGEFL1, SYTL2, TMEM86B, HIP1, TCIRG1, SNCA, RPL39L, CXCL5, EFHD2, P2RX7, CHM, USP39, MPPE1, EPHB4, EPB41L3, SPP1, SENP7, IFI44, EBPL, ELAPOR1, EPHB1, CLEC4C, LIAT1, MYOM1, CFD, ENOSF1, RAVER2, TCF7, CYB5R3, FCGBP, ITM2A, FCER1G, XRCC3, CSNK2B, ECHDC3, TADA3, KLRD1, UPP1, PLA2G4C, IL2RB, CARD11, KLRB1, CPVL, PLOD1, THNSL2, ZMAT2, BARD1, TLR7, CHN2, ACER3, TK2, UHMK1, FBN2, ABI3, FHIT, KIF16B, SPATA20, ARHGEF10, SLC44A4, AFDN, FCRL6, CD248, TIGIT, NCALD, ZNF493, PRSS23, RTN1, ARLN, CST7, PASK, ZNF593, APOD, DSC2, TAF7, TAS2R14, RPL8, SHMT2, WFDC3, PI16, CTSH, F2RL1, ABTB3, TRAF3IP3, HENMT1, RERE, NDN, LRATD2, PPP2R2B, ZDHHC13, NTAN1, PLD6, FCGR3B, ADK, LZTR1, PRSS21, TGFBR3, FCRL3, RIPOR1, FOXRED1, SCRN1, CEP19, CEP104, ZNF83, POLR3K, NLRC5, SUSD1, NOD2, ROR1, TNNT3, CDC14A, CLN6, EIF4E3, PTER, VSTM1, BMF, MRPL21, MRPL43, SLC15A4, PPP1R11, BLVRA, ITM2C, KLRG1, SFMBT1, L1TD1, DHX32, ZNF266, CLEC12B, GTSF1, RETREG1, C5, FAM120B, SLC27A3, CTSG, YEATS4, NAPRT, CDC7, FLYWCH1, LDHC, ATP5IF1, SSU72, UGGT2, DDIT4, EEIG1, STT3A, YIF1B, CD8B, PTTG1IP, PISD, TNFRSF10B, PLCL1, PHACTR2, FIS1, FUT7, AKAP10, C9orf78, CKAP2, SPOCK2, GIMAP4, KCNN4, MGMT, BHLHE40, ADAM17, NDUFS5, NUAK2, GCAT, RPAP3, MYOM2, NNT, ABCA7, FLNB, LYZ, PIK3IP1, CYP27A1, LCN8, TPM1, PILRB, CD300A, LPIN2, IQCB1, REV1, ANXA2R, CA2, LSS, COPS3, GSTM3, FCRL5, CD151, ADAT1, NFXL1, SLC16A3, APBA2, CTSC, NINJ2, SNX19, ACKR3, CCDC15, SYT17, TNIP3, CD8A, CTSK, CLTB, CYP1B1, ZNF502, NDST1, CBS, CD72, CSGALNACT2, SNX11, GATAD2A, ANKRD55, HLA-DPA1, TMTC1, VAMP8, CD28, BTLA, IQCN, CTLA4, PRDX5, LILRA5, IFI44L, P2RY13, SPTLC2, TUBB, PRKCZ, HMGN4, PAQR6, PPDPF, NKTR, TTC39C, FRAT2, OLFM4, RASGRF1, FGD6, MPZL2, RCAN3, TLE5, NARS2, RRP12, C3AR1, DUS2, ZNF586, DIP2B, TMEM45A, CACNA2D2, SCAPER, CCR6, STYXL1, KANK1, CD244, CHMP4B, MED6, NMRK1, AMDHD1, UBE2I, PPARGC1A, RNASET2, ARMH1, CENPK, GFOD1, FAM110A, COLGALT2, SLC9D1, FYCO1, MYO9A, ENTR1, MDGA1, NT5DC3, TXK, ADGRG1, ASNS, ZNF418, NKG7, IL18RAP, NUDT1, CLEC12A, TPM2, PDE1B, SLC23A2, CDK5R1, ARPC5, KIAA0513, SVBP, EXO5, FN3KRP, TCEA3, TUBB6, ZNF197, ADGRG3, GNA12, ZFP90, AKIP1, RALGPS1, TLR4, F2R, ADSS2, LILRA4, ABHD11, RABAC1, SLAMF6, SREBF1, ENTPD1, AXIN1, CRELD2, GNLY, TESC, COX6B1, LAPTM5, ABCC5, ALMS1, NDUFA12, B3GNT2, TMEM45B, CD6, ZNF589, TP53INP1, NCOA4, DNAJB6, MX1, CD247, ATP23, TMEM204, RBM43, ERAP2, NCAPG2, ECH1, MAN1B1, SH3YL1, BICD2, MDC1, ESYT2, SLC22A15, ADARB2, MYRFL, IKZF3, ODC1, SPTBN1, NSUN4, TBKBP1, ACAP1, C2, CAPG, NSFL1C, HIF1AN, ZFAND2A, FBXO3, MRE11, GPX4, SERPINA1, GNG7, UVSSA, ATP6V0D1, ANPEP, SHTN1, PPIL3, KIAA0930, RUBCNL, DCXR, RPL28, PIEZO1, WDR6, KRT1, DNTTIP1, ZNF415, FRAT1, SDK2, CEP43, PRDM4, HLA-F, SCP2, AIF1, CD93, CASP8, FAM3B, GSDMB, KYNU, GZMK, JAML, EPHA4, EPSTI1, CRISPLD2, MAF1, SRXN1, KLHL5, GOLGA3, POMT1, ZNF683, PDGFD, DSE, GCNT2, MBOAT1, VPS53, WIPI2, NSG1, RFWD3, TRMT112, ACSL5, FANCD2, ZNF154, ARPP19, MICB, LDLR, CMBL, FUCA1, OAS3, SMIM19, ZNF514, C4BPA, TSPAN32, MCCC1, CDH2, PLAAT3, ZNF544, RNASE6, SETD4, CSGALNACT1, ABCG1, NAGK, CCSER2, PPP2R5A, CASP3, MLH3, LACTB, ZNF211, HDDC2, MSRB2, FHIP2A, IDO1, CCM2, CLEC4A, NECTIN2, ZNF671

Column: 13148_2021_1041_MOESM2_ESM.xlsx-Table_S9-Unnamed_8
Caption: Heart Study (FHS). Clinical characteristics of the study sample are summarized in Additional file **2**  Additional file 2. Supplemental Tables
Genes (90): ABTB3, CD72, PVALB, STYXL1, RNF145, NUP210L, IQCN, SLC44A4, GATD3, NMUR1, SLC4A4, FCGR2B, PPDPF, C1QTNF7, LRIG1, PLEKHO2, ANKDD1A, PTGR2, PLEC, PCGF3, TMEM51, TAP2, DCTN5, GP6, GIT1, CD247, NTPCR, C12orf75, AP3M2, MPZL2, HLA-DPA1, TNF, LACTB, MRE11, NDUFS5, NECTIN2, DYNC2I1, RBP5, GATA3, RNF24, MYO15B, LPCAT1, PTH2R, CHRNA5, CAT, LIX1, CLDND1, EEIG1, GNA12, APBA2, MAN1A1, ACER3, GPR183, MBTPS1, KRT72, ZFAND2A, HLA-DOB, CD300A, TSBP1, C9orf72, CEP104, ITGAL, EPB41L3, BTN3A2, LPAR6, GPR15, CTSW, ZBTB16, IFITM1, IRF7, PISD, CDK2AP1, PANK2, ISG15, LRRN3, SH2D1B, GSDMB, MTSS1, HLA-DPB1, MGAT4B, ANPEP, ABI3, RDH13, PLD2, AFDN, NIBAN3, IL32, MYOM2, B3GALT2, TDRD9
